Source: Rummagene, which extracts columns of genes from supplementary tables. Genes are given as human symbols even where the study used another organism, and not in the table's order.

Genes (300): BRCA2 FGF11 CDK2 TRAF4 SPARC REG1A BCR REL PPIE GK EGFR TFG PTCH2 CST6 AHNAK EPS8 ALDH1A1 NALF2 EDNRB TRIM13 XRCC2 INHA CDK11A FGF7 TOP1 KAT6A NOTCH3 ZNF174 FTL JAG1 STAT3 ATM XRCC3 MSH5 SMAD4 CSAG2 PCM1 ERBB2 PTPRG MLLT10 KDR AMFR ZIC3 TEK HLA-A CYP1A1 CD48 LYN PYGB PDGFRA CYP2B6 NPDC1 IRF4 SEL1L SKP2 GAS7 IGFBP7 BTG1 CDK11B ROS1 KDSR PTK7 THBS1 CD9 TIMP3 TGFB3 RPL7A APAF1 FANCC SNRPN RALGDS PTHLH ARNT RAB36 HYAL1 ADGRB2 JAK2 FGR AFP LIG3 WT1 CDC23 ADAMTS1 DAB2 HOXA9 TRPM1 PBX1 RS1 CRKL EWSR1 PLAU NF1 EXT1 TM7SF2 PBX3 MSH6 TIMM8A AMELX FER SPANXC CYP19A1 IQGAP1 MET FANCE MEIS1 PAEP TIAM1 PDCD2 ALAS1 NOTCH4 ALK CTSB EGR2 CCND3 MYB PGR PDGFRB PRKAR1A XRCC1 MDM2 COMT ABR MBD1 SPON2 ITGB1 TRB BCL2 RAD50 BAD ABI1 OGG1 FUS CTTN RXRB FGF2 NDRG1 ABCB10 HLA-B LBR PPARG WNT10B PITX2 PAFAH1B1 MECOM BCL10 DEK RLF CDC25B SHROOM2 SET MYH10 XK PTTG2 KMT2A UVRAG BCL7A VAV2 IL2 NSD2 DKC1 IL6 FN1 NIPSNAP2 IGFBP1 CDY1 SUPT5H TLX1 ETV1 TBX2 ZNF875 PPP2R1B PRCC FGFR2 SOS2 ABL1 WNT2B CCND2 ING1 GFI1 TRA CD82 RAD17 ORC5 IBSP RET DMBT1 LRP6 DENND2B RUNX1 PML CDC42 ZMYM2 EHF GDNF SHH SEPTIN5 IRAG1 LMO2 TOP2A MATK MSH2 DCC MIA CTBP1 ZNF350 MAX BARD1 LTK EYA3 PTPRF PEG3 ZFX IL17RB HPRT1 SH3GL1 FANCA COL1A2 RASA1 RAD1 STMN1 BECN1 CSF3R TSG101 RARB DMD TXK FANCG AP1B1 FGF8 IGF1 DDB2 FGF13 HMGA2 TACC2 CYP17A1 MPP1 LMCD1 PDLIM4 ELL CBL TSC2 RREB1 MGAT5 GJA1 ZBTB17 NTRK3 DNMT3B EPOR CUL4A MCAM PLAGL1 G6PD TRDMT1 FHL1 GFRA1 PLK1 HRK C8G TGFA ACY1 MXI1 RBBP8 ADGRG2 ILK YY1 PTEN NRL MKI67 RAD52 IGF1R POLB EXTL3 LIMD1 ZBTB18 HLF EXT2 ACSL5 RAB3A BRCA1 DACH1 FLT4 GLI3 AKT2 TSHR PTPN1 TCL1B NPM1 ARHGAP24 LCK POLI HBA1 CSF1 LPP ELK1 SIX1 MLF2 MAFG DLG2 AR MME
Column: 1471-2407-8-393-S1.xls-Sheet1-Unnamed_6
Caption: Although the number of BAC clones with DCNA varied from tumor to tumor, roughly **1**  Additional file 1Array CGH data. This file includes the array CGH data for 83 gastric cancers  Click here for file

Paper: PMC2637883
